Source: Rummagene, which extracts columns of genes from supplementary tables. Genes are given as human symbols even where the study used another organism, and not in the table's order.

Genes (29): ABCF2, ABHD12, ARHGAP25, CCDC87, DDX3X, DDX5, EIF4A1, EIF4B, H1-10, HSP90AB1, HSPG2, IMMT, ITPKC, KCTD5, MAGED2, NR4A2, OSGIN2, PRMT5, RBM39, RPL3, RPL4, SLC25A10, SLC25A13, SLC25A4, TLN1, TRIM13, TRIM21, UQCRC2, VAPB
Column: 41598_2018_Article_32391.nxml--Protein_name
Caption: representative silver-stained images using vector or Flag-Nur77 overexpressed samples. By comparing these two lanes, ~**1**  List of the characteristics of the identified bandsCAD proteinTLN1Nuclear receptor subfamily 4 group A member 1NR4A2HSP90AB1OSGIN2IMMTCCDC87DDX3XABCF2EIF4BMAGED2Heat shock 70 kDa protein 1A/1BDDX5PRMT5RBM39ARHGAP25SLC25A13ITPKCElongation factor 1-alpha 1TRIM13RPL4ABHD12TRIM21Methylosome protein 50EIF4A1RPL3UQCRC2Zinc finger protein 778 isoform X3HSPG2ADP/ATP translocase 2SLC25A4KCTD5SLC25A10VAPBH1FX

Paper: PMC6141542
